Paper: PMC11149649
Source: Rummagene, which extracts columns of genes from supplementary tables. Genes are given as human symbols even where the study used another organism, and not in the table's order.

Column: tacg-17-71.nxml-Table_5-Gene
Genes (6): PRX SH3TC2 TRIM2 SBF1 FGD4 MTMR2
